Source: Rummagene, which extracts columns of genes from supplementary tables. Genes are given as human symbols even where the study used another organism, and not in the table's order.

Genes (14): DES, LMNA, LDB3, TNNC1, TTN, TNNT2, ACTC1, PLN, MYH7, TNNI3, DMD, SCN5A, ETV6, SGCD
Column: v1.xml-Table_1-Gene

Paper: PMC2749227
